Paper: PMC9637940
Source: Rummagene, which extracts columns of genes from supplementary tables. Genes are given as human symbols even where the study used another organism, and not in the table's order.

Column: fimmu-13-992232.nxml--Target
Caption: these trials were reported till now. The rest of 31 trials were summarized in **Table 2**  Clinical trials for CAR-NK cell immunotherapyCD19CD20HER2NKG2DPD-1PSMACD19/CD22CD22MesothelinCD33/CLL15T4BCMAPD-L1CD33CD5CD70
Genes (10): CD19 CD22 CD274 CD33 CD5 CD70 ERBB2 FOLH1 KLRK1 TNFRSF17
